Source: Rummagene, which extracts columns of genes from supplementary tables. Genes are given as human symbols even where the study used another organism, and not in the table's order.

Genes (2205): A1CF AAK1 AARS1 AARS2 ABCA2 ABCB1 ABCB8 ABCC8 ABCF3 ABHD10 ABHD11 ABHD12 ABHD14B ABHD15 ABHD3 ABHD6 ABLIM1 ABRACL ABTB3 ACAD8 ACAD9 ACADSB ACADVL ACAT1 ACAT2 ACBD5 ACO1 ACOT13 ACOT2 ACOT4 ACOX3 ACP1 ACP2 ACSL1 ACTB ACTC1 ACTG1 ACTN1 ACTR1A ACTR3 ACTR8 ADA2 ADAM9 ADCY1 ADCYAP1 ADGRG2 ADGRG5 ADGRV1 ADH5 ADI1 ADIPOR2 ADK ADRA2A ADSS2 AFF4 AGFG2 AGK AGPAT2 AGT AHCYL1 AIFM1 AIG1 AK3 AKAP12 AKAP13 AKT3 AKTIP ALAS1 ALCAM ALDH1A1 ALDH1B1 ALDH2 ALDH6A1 ALDOC ALG3 ALG6 ALOX5 AMBP AMDHD2 AMPH ANAPC16 ANAPC5 ANG ANGEL2 ANK2 ANKRD17 ANKRD34C ANKRD40 ANKS4B ANO5 ANXA11 ANXA2 ANXA4 ANXA6 AOPEP AOX1 AP1AR AP1S2 AP3B1 AP3D1 AP3M1 AP3S1 AP5M1 APH1B APLP1 APLP2 APOH APOL2 APOO AQP3 ARB2A ARCN1 ARF3 ARFGEF3 ARFIP2 ARG2 ARHGEF28 ARL14EP ARL5A ARL6IP1 ARL6IP5 ARMCX1 ARMCX2 ARMCX4 ARMH4 ARNT2 ARPC1B ARPC2 ARPC3 ARRDC3 ARRDC4 ARSA ARSL ARV1 ARX ASB9 ASCC1 ASNS ASPH ASS1 ASXL3 ATAD1 ATF3 ATG12 ATG14 ATG4A ATG4C ATG7 ATIC ATL3 ATP1B3 ATP2A2 ATP2B1 ATP2B4 ATP5F1A ATP5MC3 ATP5ME ATP5MK ATP5PB ATP6V0A1 ATP6V0B ATP6V0D1 ATP6V1B2 ATP6V1F ATP6V1H ATP9A ATPAF2 ATRNL1 ATRX ATXN10 ATXN1L ATXN7L3B AURKAIP1 B2M B3GNT2 B3GNT5 B3GNT9 B4GALT4 BACE1 BACE2 BAG3 BAIAP2 BAIAP2L2 BBS2 BBX BCL2L2 BCL7B BCR BET1 BEX3 BID BIRC6 BLMH BLOC1S5 BLTP3B BLVRA BMERB1 BMI1 BMP5 BNIP1 BNIP3 BPIFC BRD4 BRD7 BRIX1 BRK1 BRWD1 BSDC1 BSG BTBD10 BTF3L4 BTG2 BTG3 BZW1 C11orf58 C11orf71 C12orf75 C14orf132 C15orf61 C1D C1QBP C1QL1 C1orf21 C1orf210 C21orf58 C21orf91 C22orf39 C22orf42 C2orf68 C4orf33 C5orf22 C6orf62 CABP7 CACNB2 CACUL1 CADM1 CALCB CALCOCO2 CALM1 CALM2 CALM3 CALY CAMK2G CANX CAPN1 CAPN13 CAPRIN1 CAPZA1 CAPZB CARS2 CASP3 CASP7 CASR CAT CBFB CBR1 CBR4 CBX5 CBX6 CCDC150 CCDC47 CCDC74B CCDC86 CCDC90B CCDC92 CCND1 CCND2 CCND3 CCNG1 CCNL1 CCNL2 CCR8 CCT4 CCT5 CCT6A CCT7 CD164 CD200 CD24 CD36 CD44 CD46 CD59 CD63 CD81 CD82 CD99 CD99L2 CDC42 CDC42SE1 CDC5L CDH1 CDH18 CDK10 CDK5R1 CDK5RAP1 CDK5RAP3 CDKN1A CDKN2AIP CDO1 CDV3 CEACAM1 CEBPZOS CENPT CEP126 CEP68 CEP85 CEPT1 CERK CFC1 CFL1 CFL2 CHAC1 CHCHD2 CHD7 CHGA CHGB CHID1 CHKA CHLSN CHMP1A CHMP2A CHMP2B CHN1 CHRAC1 CIAPIN1 CIB1 CIBAR1 CIRBP CIROZ CLCN3 CLDN4 CLGN CLIC1 CLIP1 CLIP4 CLNS1A CLPTM1 CLPTM1L CLSTN2 CLTRN CLU CMBL CMPK2 CMTM6 CMTM8 CNDP2 CNGA3 CNIH1 CNIH3 CNKSR2 CNKSR3 CNN3 CNNM1 CNOT10 CNOT11 CNOT6L CNOT7 CNOT8 CNP CNPY2 CNRIP1 CNTN1 COA4 COA5 COBLL1 COG6 COG7 COL27A1 COP1 COPE COPZ1 COQ3 COQ8A COQ9 CORO7 COTL1 COX4I1 COX6A1 COX6B1 COX7C COX8A COXFA4L3 CPEB4 CPNE4 CPNE8 CPPED1 CPQ CRAT CRB3 CREB3L2 CREM CRH CRIP2 CRKL CRTAC1 CRTAP CRYBA2 CRYBG3 CS CSE1L CSGALNACT1 CSNK2B CSRNP2 CSRP1 CSTF2 CSTF3 CTDSP2 CTNNA1 CTNNAL1 CTNND1 CTSB CTSD CUL1 CXADR CXXC5 CYB561 CYB561D2 CYB5A CYB5R3 CYC1 CYCS CYFIP2 CYP27A1 CYP2U1 CYP3A5 CYP4F3 CYRIB CYSTM1 CYYR1 DACH2 DAD1 DAP DAPK1 DAPK2 DBNDD1 DCK DCTN2 DCUN1D4 DDAH1 DDIT3 DDIT4 DDX17 DDX24 DDX39A DDX3X DDX3Y DDX41 DEAF1 DECR1 DECR2 DEGS1 DEK DEPP1 DERL2 DFFA DGKB DHRS3 DHRS7 DHX16 DHX29 DHX32 DHX9 DIAPH1 DIAPH2 DIP2B DIP2C DIRAS3 DLG2 DLK1 DMAC2 DMD DMKN DMRTA1 DNAH5 DNAJA2 DNAJA3 DNAJB1 DNAJB4 DNAJB6 DNAJB9 DNAJC1 DNAJC14 DNAJC18 DNAJC19 DNAJC22 DNAJC3 DNAJC8 DNER DNM3 DNPH1 DNTTIP2 DOCK1 DOK4 DOP1B DPH7 DPM2 DPP4 DPP6 DPP7 DR1 DSC2 DSG2 DSP DTX3L DUSP1 DUSP11 DUSP16 DUSP23 DUSP26 DUSP3 DUSP4 DYNC2I2 DYNLL1 DYNLRB1 DYNLT3 DZIP3 EAF1 EBAG9 EBP ECHDC2 ECPAS EDARADD EDF1 EDIL3 EDN3 EEF2 EFCAB14 EFHD2 EFNA5 EFR3B EGFL7 EGR1 EHBP1 EHHADH EIF1 EIF1AD EIF2AK2 EIF2B1 EIF2S1 EIF2S2 EIF3E EIF3H EIF3I EIF3L EIF3M EIF4A2 EIF4B EIF5A EIF6 ELAVL4 ELF3 ELL2 ELMO1 ELMO2 ELOVL1 ELP4 EMC10 EMC4 EML4 ENDOD1 ENO1 ENO2 ENOSF1 ENPP1 ENPP5 ENTPD3 ENTPD4 ENTPD6 EP300 EPAS1 EPCAM EPRS1 EPS15 EPS8L2 ERBB3 ERGIC2 ERGIC3 ERICH5 ERLEC1 ERMN ERMP1 ERO1B ETFB ETNK1 ETNK2 ETS2 EXOC2 EXOSC6 EXPH5 EXTL2 EYA3 EZR F10 F2RL1 F8 FAAH2 FABP5 FAIM FAM110B FAM114A1 FAM131C FAM135B FAM162A FAM171B FAM199X FAM229B FAM3B FAM50A FANCF FANCL FAP FARSA FAS FAU FBP1 FBXL15 FBXO21 FBXO3 FBXW5 FCGRT FCHSD1 FDFT1 FDPS FEM1B FEN1 FEV FFAR1 FFAR4 FGF12 FGFR1 FH FIBP FICD FKBP1B FLCN FLNB FLOT2 FMN1 FMR1 FNBP1L FNDC3A FNIP1 FNTB FOSB FOSL2 FSD1L FSTL5 FTH1 FTL FUBP3 FUCA2 FXYD3 FXYD5 FXYD6 FYTTD1 G2E3 G3BP1 G3BP2 G6PC2 G6PC3 GABARAP GABRB3 GAD2 GADD45A GADD45B GADD45G GAK GALC GALE GALNT13 GAPDH GC GCC2 GCG GCGR GCH1 GCLM GCN1 GDAP1 GDAP2 GDF15 GDI2 GEM GET1 GET3 GFM1 GFM2 GFOD2 GFPT1 GGA2 GGPS1 GIGYF2 GJD2 GLB1 GLMP GLO1 GLRB GLRX GLS GLT8D2 GLUL GMFB GMPPB GNAI1 GNAS GNAZ GNB5 GNE GNG5 GNPDA2 GNS GOLGA3 GOLGB1 GOLM1 GOLPH3L GOLT1B GORASP2 GOSR1 GOT1 GPAA1 GPBP1L1 GPC6 GPD1 GPER1 GPM6A GPNMB GPR119 GPRASP1 GPRIN3 GPS1 GPSM1 GPT2 GPX1 GPX2 GPX3 GRAMD2B GREM1 GRIA2 GRIA3 GRIA4 GRN GRWD1 GSAP GSE1 GSN GSTA1 GSTA4 GSTO1 GSTP1 GTF3C1 GTPBP10 GTPBP4 GUCY1B1 GUF1 GUSB GYG1 H1-0 H1-2 H2AC6 H2AJ H2AZ1 H2BC21 HABP4 HACD1 HACD3 HADH HADHA HARS2 HAUS3 HDAC1 HDAC8 HDAC9 HDDC2 HEBP1 HEBP2 HEMK2 HENMT1 HEPACAM2 HERPUD1 HES6 HEY1 HGD HHATL HIBCH HIGD1A HIGD2A HINT3 HIP1R HIRIP3 HLA-A HLA-B HLA-C HLA-E HLTF HMGB3 HMGCR HMGCS1 HMGCS2 HMGN2 HMGN3 HMOX1 HMOX2 HNRNPA2B1 HNRNPA3 HNRNPAB HNRNPDL HNRNPK HNRNPM HNRNPR HOMER2 HOOK1 HOOK2 HOPX HPS1 HS3ST3B1 HS6ST3 HSD17B10 HSD17B11 HSD17B12 HSP90AA1 HSPA13 HSPA14 HSPA1A HSPA4 HSPA8 HSPA9 HSPB1 HSPD1 HTATIP2 HTATSF1 HTR1F HUS1 IAPP IARS2 ICA1 ICMT ID1 ID3 ID4 IDS IER2 IER3IP1 IFI6 IFIH1 IFIT1 IFNGR2 IFT172 IFT25 IFT57 IGF1R IGF2 IGFBP2 IGFBP7 IGSF1 IL10RA IL13RA1 IL17RB IL20RA IL6R ILF2 IMPA1 IMPA2 IMPDH2 INA ING2 INHBA INS INS-IGF2 IQSEC1 IRAK1 IRF6 IRX2 ISOC1 ITGB1 ITGB8 ITPK1 ITPR1 ITPR3 IVNS1ABP JKAMP JMJD8 JPT1 JTB JUND KANSL2 KAT2B KATNAL1 KATNBL1 KBTBD2 KCNA5 KCNE4 KCNH6 KCNIP1 KCNJ11 KCNJ2 KCNJ3 KCNJ6 KCNJ8 KCNK17 KCNQ2 KCTD12 KCTD3 KDELR2 KEAP1 KIAA0586 KIAA1217 KIAA1671 KIAA2013 KIDINS220 KIF12 KIF1A KIF21A KIF3C KIF5C KIF9 KIFAP3 KLB KLF6 KLHL12 KLHL18 KLHL2 KLHL21 KLHL24 KLHL41 KLHL42 KLHL7 KMT5B KPNA2 KPNA5 KPNA6 KPNB1 KRCC1 KRT18 KRT19 KRT8 KTN1 LACTB2 LAMB1 LAMP1 LAMTOR4 LAMTOR5 LAPTM4A LAPTM4B LARP7 LASP1 LBH LBR LCLAT1 LCMT2 LCORL LDB2 LDHA LDHB LDLRAD3 LDLRAD4 LDLRAP1 LETMD1 LGALS8 LGMN LIMA1 LIN7C LLGL2 LMCD1 LMF2 LMNA LNPK LOXL4 LPGAT1 LPP LRATD1 LRCH1 LRPAP1 LRRC1 LRRC57 LRRFIP1 LSAMP LSG1 LTBR LTV1 LUC7L3 LUZP1 LYPLA2 LYRM7 M6PR MAB21L4 MAFB MAGED1 MAGED2 MAGEF1 MAGIX MAN1A1 MAN1A2 MAN1B1 MAOB MAP1B MAP2 MAP2K3 MAP3K13 MAP3K9 MAP4K5 MAP6 MAPK10 MAPK13 MAPK1IP1L MAPKAPK3 MAPRE1 MAPRE2 MARCHF6 MARCKS MARCKSL1 MARVELD3 MAT2A MAT2B MATN2 MAVS MBD1 MBD3 MBD4 MBIP MBOAT2 MBOAT4 MBOAT7 MCC MCF2L MCF2L2 MCFD2 MCOLN3 MCU MCUB MDFIC MDH2 MDK ME1 ME3 MED17 MED21 MED9 MEIS1 MEIS2 METRN METTL17 MGAT4A MGAT4B MGMT MIA3 MICOS10 MICU2 MIEF1 MIEN1 MIER1 MINDY1 MINPP1 MIOS MIS18BP1 MITF MLH3 MLLT11 MLPH MLST8 MMAB MMUT MOB1B MORF4L2 MPC2 MPHOSPH9 MPP1 MPP2 MRAP2 MRC1 MRLN MRM2 MROH1 MRPL28 MRPL3 MRPL35 MRPL42 MRPS10 MRPS16 MRPS18C MRPS27 MRPS34 MSANTD4 MSI2 MSN MT-CO1 MT-CO3 MT-CYB MT-ND1 MT-ND3 MT-ND4 MT1F MT1X MT2A MTARC2 MTCL1 MTERF3 MTHFD2 MTHFD2L MTMR11 MTMR2 MTMR9 MTOR MTPN MTRES1 MTUS2 MTX2 MUC13 MXRA7 MYADM MYC MYCBP MYD88 MYDGF MYH10 MYH14 MYL12B MYL6 MYO10 MYO15B MYO3A MYO5C MYRF NAA15 NAA20 NAA35 NAAA NAMPT NAV1 NAV2 NAXE NBDY NBEA NBEAL2 NCAM1 NCK1 NCLN NCOA3 NCOA4 NCOR2 NDRG3 NDRG4 NDST1 NDUFAF8 NDUFB11 NDUFB2 NDUFB3 NDUFS1 NDUFS5 NDUFS6 NECAB2 NECTIN3 NEDD9 NEFM NELFE NEO1 NET1 NEURL1 NEUROD1 NFASC NFE2L2 NFIC NFKB1 NFKBIA NFU1 NFYB NGRN NHERF1 NHP2 NIF3L1 NINJ1 NKTR NKX6-1 NLRC5 NLRP1 NMD3 NME1 NME4 NMNAT3 NMRK1 NOL4 NOMO1 NOP10 NOP16 NOSIP NPC1L1 NPHP4 NPNT NPTN NPTX2 NPY NQO1 NR0B1 NR1D1 NR1D2 NR3C1 NR4A1 NR4A2 NRIP1 NRP1 NSD1 NSD3 NSFL1C NSG1 NSL1 NSMCE4A NT5C3A NT5DC3 NT5E NTAQ1 NTPCR NUCB2 NUCKS1 NUCLEOLIN NUDC NUDCD1 NUDT5 NUDT9 NUMB NUTF2 OCIAD1 OCIAD2 OCRL ODF2L ODR4 OFD1 OGT ORAI2 ORC3 ORMDL1 ORMDL2 OSBPL8 OSBPL9 OSGIN2 OST4 OSTC OTUB1 OTULINL OXA1L P2RX4 P2RY1 P3H1 P4HA1 P4HA2 P4HB P4HTM PAFAH1B1 PAFAH1B2 PAFAH1B3 PAK3 PALLD PAPOLA PAPPA2 PAPSS2 PARK7 PARP14 PATJ PAX6 PBX3 PCDH17 PCDH7 PCDH9 PCK2 PCMTD2 PCP4 PCSK1 PCSK1N PCSK2 PCSK7 PDCD4 PDCD6IP PDE10A PDE3B PDE4D PDE8A PDE8B PDIA3 PDIA4 PDIA6 PDK3 PDK4 PDLIM1 PDRG1 PDS5A PDX1 PDXDC1 PDZD8 PDZK1 PDZRN3 PEBP1 PEF1 PEG10 PEG3 PELI3 PEMT PER1 PER2 PER3 PEX2 PEX3 PEX5L PFKFB2 PFKM PFKP PFN1 PFN2 PGAP4 PGAP6 PGD PGM2 PHF20L1 PHF21A PHKA2 PHLDA1 PHYKPL PIAS1 PIAS3 PIGO PIGT PIGX PIK3C2A PIN1 PIP4K2C PIP4P2 PIPOX PIR PITRM1 PKIB PKM PLCB4 PLCE1 PLCXD3 PLEKHG3 PLEKHM2 PLIN2 PLIN3 PLK2 PLOD3 PLP2 PLPPR1 PLPPR2 PLS1 PLS3 PLSCR4 PLXDC2 PMM1 PMPCA PMVK PNO1 PNPT1 PNRC2 POLB POLK POLR2E POLR3A POLR3B POMT1 POMT2 PON3 POPDC3 POR POU2F1 PPCS PPFIA1 PPHLN1 PPIA PPIB PPID PPIF PPM1G PPM1H PPM1K PPP1CA PPP1CB PPP1R12A PPP1R12B PPP1R14C PPP1R15A PPP1R1A PPP2R1A PPP2R2B PPP2R5B PPP2R5C PPP4C PPP4R3A PPP4R3B PPP6R2 PPP6R3 PRAF2 PRDX1 PRDX2 PRDX6 PRELID1 PREP PRIM1 PRKACB PRKAG2 PRKAR2B PRKCA PRKD1 PRKDC PRLR PRMT1 PRMT5 PRMT9 PROCR PRPF38A PRPF8 PRPS2 PRSS23 PRSS3 PRUNE2 PRXL2C PSAP PSAT1 PSENEN PSMA3 PSMA7 PSMB3 PSMB5 PSMB6 PSMC2 PSMD1 PSMD11 PSMD6 PSMD8 PSME1 PSME2 PSME4 PSPC1 PTBP2 PTCD2 PTGER4 PTGR3 PTK2 PTP4A1 PTP4A2 PTPN2 PTPN4 PTPRA PTPRN2 PTPRS PTPRT PTPRU PTTG1IP PUS3 PVR PYGB PYROXD2 QDPR R3HDM4 RAB11A RAB11FIP5 RAB15 RAB1A RAB1B RAB25 RAB27A RAB29 RAB2A RAB39B RAB3B RAB3C RAB3D RAB3GAP2 RAB4A RAB4B RAB6A RABAC1 RABEP1 RAC1 RAD1 RADX RALBP1 RALGAPA1 RALGAPA2 RALGDS RALY RAN RANGAP1 RAP1A RAP1B RAP1GAP RAP1GDS1 RAP2B RASD1 RASGEF1B RASGRF2 RASSF6 RAVER2 RB1CC1 RBBP4 RBBP8 RBM10 RBM3 RBM33 RBM39 RBM47 RBM48 RBM8A RBP4 RC3H1 RCAN3 RCBTB2 RCC1L RCN1 RCN2 RDH10 RDH14 RDX REEP1 REEP3 REEP4 REEP5 REG4 REPIN1 REPS1 REPS2 RETREG1 RETREG2 REXO2 RFFL RFX6 RGL1 RGS16 RGS2 RGS4 RHOA RHOB RHOC RHPN1 RIC8A RIMKLA RIMOC1 RIMS2 RIOK2 RIOX2 RMND5A RNF13 RNF130 RNF135 RNF14 RNF144A RNF146 RNF157 RNF168 RNF187 RNF2 RNF6 RNPS1 RO60 ROBO1 ROBO2 ROGDI ROR1 RORA RPA1 RPL12 RPL13A RPL14 RPL23 RPL24 RPL26L1 RPL3 RPL31 RPL32 RPL34 RPL4 RPL5 RPL6 RPL7 RPLP0 RPN1 RPS11 RPS12 RPS14 RPS18 RPS23 RPS25 RPS27 RPS27L RPS28 RPS3 RPS3A RPS4Y1 RPS6 RPS6KA3 RPS6KB1 RRAGB RRBP1 RRM1 RRP1 RSAD2 RSL24D1 RSRC2 RSU1 RTCA RTN1 RUFY3 RUNDC1 RUVBL2 RWDD2B RXRG RXYLT1 S100A10 S100A6 SACK1F SAE1 SALL2 SAMD11 SAMD12 SAMD4A SAMD5 SAR1A SARAF SAT1 SAYSD1 SBDS SC5D SCAMP1 SCAMP3 SCARB2 SCD5 SCG2 SCG3 SCG5 SCGB2A1 SCGN SCIN SCN3B SCOC SCP2 SCRN1 SDAD1 SDCBP SDF2 SDHA SDHAF3 SDHB SDK1 SEC11A SEC11C SEC13 SEC23B SEC31A SEC63 SEL1L3 SELENBP1 SELENOS SELENOW SEMA3E SENP6 SERF2 SERINC1 SERINC5 SERP1 SERPINA1 SERPINA10 SERPINB1 SERPINE2 SERPINI1 SERTM1 SESN1 SESN3 SESTD1 SET SETX SEZ6L2 SF3B1 SF3B2 SFPQ SGMS1 SGPP2 SGSM3 SGTA SGTB SH3BGRL SH3BGRL3 SH3KBP1 SH3PXD2A SH3RF1 SHISA5 SHISAL2B SIAH1 SIGMAR1 SIKE1 SIL1 SIN3A SIPA1L2 SIX2 SKIC3 SKIC8 SKIL SLC12A8 SLC16A9 SLC1A4 SLC20A2 SLC22A17 SLC23A2 SLC25A14 SLC25A33 SLC25A5 SLC26A2 SLC29A1 SLC29A4 SLC2A12 SLC2A2 SLC30A4 SLC30A7 SLC30A9 SLC33A2 SLC35A1 SLC35A4 SLC35A5 SLC35D1 SLC35D3 SLC35E3 SLC37A4 SLC38A4 SLC39A14 SLC39A7 SLC39A8 SLC3A2 SLC40A1 SLC41A2 SLC44A1 SLC44A3 SLC4A10 SLC4A2 SLC50A1 SLC52A2 SLC5A1 SLC6A19 SLC6A4 SLC6A6 SLC71A1 SLC71A2 SLC7A1 SLC7A14 SLC7A2 SLC7A5 SLC7A8 SLC9D1 SLCO3A1 SLIT1 SLK SMAD9 SMARCA1 SMARCA2 SMARCA5 SMC1A SMCO4 SMDT1 SMIM12 SMIM14 SMIM24 SMIM5 SMOC1 SMPD1 SMPD2 SMPDL3A SMUG1 SNAP91 SNED1 SNF8 SNRNP200 SNRNP40 SNRPB SNRPC SNRPD2 SNRPE SNRPG SNTG1 SNX1 SNX14 SNX16 SNX2 SNX27 SNX4 SNX8 SOCS2 SORBS2 SORL1 SORT1 SOX4 SP1 SPATA2L SPATS2 SPATS2L SPCS2 SPECC1 SPG7 SPIN1 SPINK1 SPINT1 SPINT2 SPOCK3 SPOUT1 SPP1 SPPL2A SPR SPTSSB SQOR SREBF2 SRGAP2 SRI SRP72 SRSF11 SRSF3 SRSF8 SSB SSBP4 SSU72 SSX2IP ST13 ST14 ST3GAL1 ST3GAL5 ST3GAL6 ST8SIA5 STARD10 STARD13 STARD3 STAU2 STC2 STEAP2 STEAP3 STIP1 STK25 STK32B STK38L STMN1 STMN2 STMP1 STOML2 STON2 STRN3 STT3B STX12 STX1A STX3 STXBP1 STXBP6 SUCO SUMF1 SUMO1 SUPT5H SUPT7L SUSD4 SYBU SYDE2 SYNDIG1 SYNE2 SYNJ2BP SYNM SYPL1 SYT13 SYT14 SYT16 TAB2 TACC1 TACC2 TAF1D TAF7 TAF9 TAF9B TAGLN2 TAGLN3 TAP1 TAPBP TAPT1 TARDBP TARS1 TASOR TBC1D20 TBC1D22A TBC1D24 TBCB TBCCD1 TBK1 TBL1XR1 TCAF2 TCAIM TCEA1 TCERG1 TCERG1L TCF4 TCN2 TCP11L1 TCTA TDP2 TEAD1 TENM3 TENM4 TENT5A TENT5B TERF2IP TEX264 TEX30 TFB2M TGFBR3 TGOLN2 THAP11 THAP4 THAP5 THBD THEM6 THOP1 THYN1 TIFA TIGAR TIGD6 TIMCC TIMM21 TJP1 TKT TLCD4 TLCD5 TLE5 TLK1 TM2D1 TM2D2 TM4SF1 TM4SF4 TM9SF2 TMA7 TMBIM1 TMBIM6 TMCC1 TMCC3 TMCO4 TMED10 TMED4 TMED6 TMED8 TMED9 TMEM106B TMEM106C TMEM108 TMEM116 TMEM120A TMEM123 TMEM131 TMEM141 TMEM147 TMEM14A TMEM14B TMEM164 TMEM165 TMEM176A TMEM176B TMEM177 TMEM184C TMEM196 TMEM208 TMEM230 TMEM236 TMEM258 TMEM267 TMEM37 TMEM39A TMEM45B TMEM50A TMEM54 TMEM59 TMEM60 TMEM86B TMEM9B TMPO TMPRSS2 TMSB10 TMSB4X TMX1 TNFAIP8 TNFRSF11A TNFRSF19 TNFRSF21 TNFSF10 TNKS TNKS2 TNPO1 TNS1 TNS2 TOB1 TOM1L1 TOMM20 TOMM34 TOP2B TOR1AIP1 TOR3A TP53I13 TP53I3 TPD52L1 TPI1 TPM4 TPPP3 TPRA1 TPST1 TPT1 TRA2B TRAM1 TRAPPC11 TRAPPC2L TRAPPC4 TRAPPC6B TRIM13 TRIM2 TRIP12 TRMT11 TRMT112 TRMT1L TRNP1 TRPM3 TRPM6 TRPM7 TRRAP TSC22D3 TSEN15 TSEN34 TSHZ3 TSPAN1 TSPAN12 TSPAN13 TSPAN14 TSPAN15 TSPAN33 TSPAN7 TSPYL1 TSTD1 TTC13 TTC22 TTC3 TTC39A TTC39B TTC39C TTC7B TTC8 TTC9C TTLL12 TTLL7 TTN TTR TUBA1A TUBA1B TUBA4A TUBB TUBB2A TUBB4B TUBGCP2 TUFM TULP4 TVP23B TWF1 TXNDC11 TXNDC16 TXNDC9 TXNIP TXNL1 TXNRD1 TYSND1 UBA52 UBC UBE2A UBE2D1 UBE2D3 UBE3C UBQLN2 UBR5 UBXN4 UCHL1 UCHL5 UCP2 UFC1 UGGT1 UGP2 UHMK1 UMAD1 UNC50 UNC5B UNC5D UPB1 UQCC2 UQCRC1 UQCRC2 UQCRH URGCP UROS USH1C USO1 USP11 USP12 USP22 USP3 USP36 UTP18 UTP4 VAC14 VAMP2 VAMP7 VAMP8 VAT1L VBP1 VCF1 VDAC1 VDAC3 VGF VIL1 VIM VKORC1 VMP1 VPS11 VPS16 VPS25 VPS35 VPS35L VPS39 VPS4B VPS50 VRK3 VSNL1 VSTM2A VWA5A VWA5B2 WBP2 WDFY1 WDR3 WDR45 WDR5 WDR77 WDR83OS WEE1 WFS1 WIPF3 WLS WNK3 WNT4 WSB1 WSB2 WSCD2 WWC1 XBP1 XPO4 XPO6 XRCC1 XRCC6 XTBD1 YBX1 YIF1A YIPF3 YIPF4 YIPF5 YPEL2 YPEL3 YPEL5 YRDC YTHDF1 YTHDF2 YWHAH YWHAQ ZBED8 ZBTB11 ZBTB17 ZBTB20 ZC3H15 ZC3H3 ZCCHC18 ZDHHC2 ZDHHC24 ZFP36 ZFP62 ZFP82 ZFR ZFTRAF1 ZFYVE26 ZHX1 ZKSCAN5 ZMAT4 ZNF181 ZNF207 ZNF222 ZNF26 ZNF277 ZNF284 ZNF331 ZNF350 ZNF385D ZNF426 ZNF430 ZNF451 ZNF473 ZNF491 ZNF518B ZNF552 ZNF562 ZNF563 ZNF573 ZNF616 ZNF638 ZNF821 ZNF84 ZNF91 ZNG1B ZSCAN26 ZUP1 ZWILCH
Column: 42003_2022_3209_MOESM5_ESM.xlsx-Supplementary_Data_File_2-Supplementary_Data_File_2_-_Cluster_1_vs_Cluster_7_β-cells_comparison_in_non-diabetic_donors
Caption: Supplementary Data 2

Genes (168): ABCG2 ABRACL AGTRAP AIP ALDOA ALG1 ALKBH7 ANAPC11 ANAPC13 ANXA7 AP2M1 ARPC3 ATG5 ATP5F1A ATP5F1B ATP5IF1 ATP5MC1 AUP1 AURKAIP1 B9D1 BANF1 BLVRB CCT3 CCT5 CCT7 CD36 CD47 CHPF COPE COPZ1 COX17 CRB3 CRYZ CSTB CYB5A CYC1 DCTPP1 DDX39A ECHS1 EIF3K ELOVL1 ELOVL5 ENSA ERGIC3 ETFA EXT2 FAM131C FAM174C FARSA FKBP1A FUCA1 FUCA2 GABARAP GAPDH GET3 GHITM GNAZ GNPAT GOLIM4 GTPBP4 HACL2 HSBP1 HTATSF1 IRAK1 KARS1 KIAA2013 KRTCAP2 LDHA LEPROTL1 LIMCH1 LMAN1 LMAN2 MAPK9 MICOS13 MRPL20 MRPL21 MRPL3 MRPL42 MRPS34 MVP NDUFB10 NDUFB6 NDUFC2 NDUFS4 NHERF1 NIPA2 NME1 NME2 NOL7 NT5C NTPCR NUDT5 OARD1 PAPSS2 PCMT1 PDHA1 PEX16 PHB1 PHB2 PLEKHJ1 PLK2 PLP2 PMVK POLD2 POLR2C POP4 PPCS PPIA PPIE PPP1CA PPP1R11 PPP5C PPP6R2 PRDX5 PRMT2 PSMA1 PSMC3 PSMD8 PTGES2 PTP4A3 RALA RALY RER1 RHOC RNH1 RPL27 RPN1 RPS4Y1 SLC17A5 SLC25A39 SLC25A4 SMARCB1 SMCO4 SNX17 SPG21 SQSTM1 SRD5A3 SRI SSBP1 STOML2 SYNGR2 TBCB TCEAL8 THOC7 TIMM13 TIMMDC1 TMED1 TMEM128 TMEM167A TMEM208 TMEM258 TMEM259 TMEM60 TOMM22 TPI1 TPRKB TRMT112 TSG101 TSR3 TUBB TUFM VPS25 XPNPEP1 YIF1A YIF1B YKT6 ZFAND2B ZNHIT1
Column: 42003_2022_3209_MOESM8_ESM.xlsx-Supplementary_Data_File_5_a-Supplementary_Data_File_5_a_LDHA-positive_versus_LDHA-negative_a-cells_in_non-diabetics; 42003_2022_3209_MOESM8_ESM.xlsx-Supplementary_Data_File_5_a-Unnamed_7
Caption: top enrichment in gene pathways related to aerobic glycolysis and metabolism (Supplementary Data File **5a, b**)  Supplementary Data 5

Genes (1559): A1CF AAGAB AAMP AAR2 ABCA5 ABCC8 ABCF1 ABCF3 ABHD11 ABHD12 ABHD14B ABHD15 ABI1 ABLIM1 ABRACL ACAA2 ACADSB ACADVL ACAT2 ACOT8 ACP2 ACTN1 ACTR1A ACTR3 ADAM9 ADAT1 ADCYAP1 ADGRG2 ADGRG5 ADI1 ADK ADM AFF1 AFG3L2 AGGF1 AGT AHCYL1 AIFM1 AK2 AK3 AKAP1 AKAP13 AKR1B1 AKT3 ALAS1 ALCAM ALDH1A1 ALDH1B1 ALDH6A1 ALDOC ALG3 ALG6 ALG8 ALOX5 ANAPC5 ANK2 ANKRD17 ANKRD36B ANKRD36C ANKRD54 ANO10 ANXA11 ANXA2 ANXA4 ANXA5 ANXA6 AOX1 AP3M2 APEH APEX1 APEX2 APOH APOOL ARB2A ARCN1 ARFGAP3 ARFGEF3 ARFIP2 ARID2 ARIH1 ARL5A ARL6IP1 ARL6IP5 ARL8B ARMC6 ARMCX1 ARMCX2 ARMCX4 ARNT2 ARPC1B ARPC2 ARPC3 ARPC5L ARRDC3 ARRDC4 ARX ASB9 ASCC1 ASCC2 ASMTL ASNS ASPH ASS1 ASXL3 ATAD1 ATF3 ATG101 ATG12 ATG13 ATG5 ATG7 ATG9A ATIC ATOSA ATP1B3 ATP2C1 ATP5F1A ATP5F1B ATP5MC2 ATP5PB ATP6V0A1 ATP6V0B ATP6V0D1 ATP6V1E1 ATP6V1E2 ATP6V1H ATP8A1 ATP9A ATRAID ATXN2 ATXN7L3B AURKAIP1 AZIN1 B2M B3GALT5 B3GNT2 B3GNT5 B3GNT9 BABAM2 BACE2 BAK1 BBS2 BBX BCAS2 BCOR BID BLOC1S5 BMERB1 BMP5 BNIP3 BORCS7 BRD4 BRK1 BSDC1 BSG BTAF1 BTBD3 BTBD7 BTG2 BUD31 BZW1 C12orf76 C1D C1QBP C1QL1 C21orf91 C5orf15 C5orf22 CACNA1A CACNA1C CACNB2 CADM1 CALCB CALCOCO2 CALM1 CALM2 CAMK2D CAMK2G CAMK2N1 CAMKK1 CAPN1 CAPZB CARMIL2 CASP4 CASR CBFB CBLL1 CBR1 CBR4 CBX5 CBX6 CC2D1B CCDC25 CCDC50 CCDC86 CCND1 CCND2 CCNH CCNL1 CCT3 CCT5 CCT7 CD164 CD320 CD36 CD44 CD46 CD55 CD59 CD63 CD82 CD9 CD99 CD99L2 CDC123 CDC37L1 CDC42 CDC73 CDH1 CDH18 CDK5R1 CDO1 CDS2 CEACAM1 CEBPG CEBPZOS CEP85 CERK CERKL CERT1 CFAP65 CFC1 CFL1 CFL2 CGGBP1 CHCHD7 CHD7 CHGA CHGB CHID1 CHKA CHLSN CHMP1A CHMP2A CHORDC1 CHRAC1 CIAO1 CIAO2A CIAO3 CIAPIN1 CIROZ CISD3 CLDN12 CLDN4 CLIC1 CLK1 CLOCK CLPTM1 CLTB CLU CMTM6 CMTM8 CNDP2 CNIH3 CNKSR3 CNN3 CNOT2 CNP CNTN1 COA5 COBLL1 COG6 COG7 COMMD6 COMMD8 COMTD1 COPA COPB2 COPG1 COPS5 COPS7A COPZ1 COQ3 CORO1B COTL1 COX6A1 COX6C COXFA4L3 CPLX2 CPNE4 CPNE8 CPPED1 CPQ CRB3 CREM CRH CRIP2 CRK CRKL CROT CRY2 CRYBA2 CSGALNACT1 CSNK2B CSRP1 CTNNA1 CTNND1 CTSA CTSB CTSF CTTN CUEDC2 CUL1 CUL4A CXADR CXCL8 CYB561 CYB561A3 CYB5D2 CYB5R3 CYB5R4 CYBC1 CYC1 CYCS CYP20A1 CYP2U1 CYRIB CYSTM1 DAAM1 DAP DAPK1 DAPK2 DAZAP2 DBI DBNL DCAF13 DCP1B DCTD DCTN1 DCTN2 DCTPP1 DDAH1 DDB1 DDIT3 DDIT4 DDX10 DDX19A DDX24 DDX39A DDX3Y DDX42 DDX5 DEGS1 DEK DEPP1 DERL2 DHX15 DHX16 DIAPH1 DICER1 DIS3 DISP2 DLG2 DLK1 DMAC2 DMD DMKN DNAJA1 DNAJA3 DNAJB14 DNAJC15 DNAJC22 DNAJC8 DNPH1 DNTTIP2 DOK4 DOP1B DPAGT1 DPH7 DPM2 DPP4 DPP6 DPP7 DSG2 DST DSTN DTD1 DTX3L DUSP1 DUSP12 DUSP3 DUT DYNC1H1 EARS2 ECH1 ECHDC1 EDEM2 EEF1D EEF2 EFHC1 EFNA5 EGR1 EI24 EID1 EIF1AY EIF2S1 EIF2S2 EIF3I EIF3K EIF3M EIF4A3 EIF4B EIF4E2 EIF5A ELAVL4 ELF3 ELL2 ELMO1 ELOB ELOVL1 ELOVL4 ELOVL5 ELP4 ELP6 EMC7 EML6 ENPP1 ENPP4 ENTPD6 EP400 EPCAM EPHX2 EPRS1 EPS15 ERAL1 ERBB3 ERCC3 ERCC6L2 ERGIC3 ERO1B ESRP1 ESYT2 ETNK1 ETV6 EZH1 EZR F10 F2RL1 F8 FABP5 FAH FAM110B FAM120AOS FAM162A FAM168B FAM171B FAM204A FAM3B FAM50A FAP FAR1 FARSA FAXC FBXW5 FCGRT FDPS FDXACB1 FEN1 FEV FFAR4 FGF12 FGFR1 FIBP FIG4 FKBP1A FLNB FLOT2 FMN1 FOSB FOSL2 FOXP2 FTL FUCA1 FUCA2 FXYD2 FXYD3 FXYD5 FXYD6 FYTTD1 G3BP2 G6PC3 GAD2 GADD45GIP1 GALC GALE GALK2 GALNT13 GALNT14 GAPDH GBF1 GC GCC2 GCG GCH1 GCK GCNT3 GEM GET1 GET3 GGA2 GGH GIN1 GLE1 GLMP GLRB GLRX GLS GLTP GLUD1 GLUL GMPPA GMPPB GNAI1 GNAS GNB5 GNG2 GNG5 GNG7 GNL2 GNPAT GOLM1 GORASP1 GOT1 GPAA1 GPAT4 GPATCH2L GPBP1 GPC6 GPD1 GPER1 GPM6A GPR119 GPS1 GPSM1 GPX1 GPX2 GPX3 GRAMD2B GRIA2 GRIA3 GRM4 GSDMD GSE1 GSN GSPT1 GSTA1 GSTA4 GSTM3 GSTO1 GSTP1 GTF2H1 GTF3C1 GTPBP10 GTPBP2 GTPBP4 GUCY1A1 GUSB GYG2 H1-0 H3-3B H4C3 HACD1 HADH HADHA HADHB HARBI1 HARS1 HBS1L HDAC1 HDAC9 HDHD5 HDLBP HELZ HEPACAM2 HERPUD2 HEXA HEY1 HID1 HIF1AN HIGD1A HIP1R HIPK3 HLA-A HLA-B HLA-C HLA-E HM13 HMCES HMGB3 HMGCL HMGCR HMOX2 HNRNPA2B1 HNRNPDL HOOK1 HOPX HPS1 HS3ST3B1 HSD17B10 HSD17B12 HSD17B14 HSP90AA1 HSPA4 HSPA5 HSPB1 HTATSF1 IAPP IBA57 IBTK ICMT ID1 ID2 ID3 IDH2 IDNK IER3IP1 IFI6 IFIT1 IFNAR1 IGBP1 IGF2 IGFBP2 IGFBP7 IGSF1 IKBKB IL17RC IL6R ILF2 IMMP1L IMPA2 INA ING2 INHBA INPP5F INS INSR INTS14 INTS5 INTS7 IQSEC1 IRX2 ITFG1 ITGB1 ITPK1 ITPR1 IVNS1ABP JADE1 KANK1 KAT2B KATNAL1 KBTBD2 KBTBD4 KCNA5 KCNE4 KCNH6 KCNIP1 KCNJ2 KCNJ8 KCNK3 KCNQ2 KCTD12 KCTD14 KDELR2 KIF12 KIF1A KIF3B KIF5C KLF6 KLHDC8A KLHL2 KLHL41 KLHL7 KMT5B KPNA2 KPNA4 KPNA5 KPNA6 KPNB1 KRCC1 KRT18 KRT8 KRTCAP3 KTN1 KYAT3 LACTB2 LAMB1 LAMTOR3 LAPTM4B LASP1 LCLAT1 LDB2 LDHA LDHB LDLRAD3 LETMD1 LGALS8 LIMA1 LINGO2 LMBR1 LMCD1 LMNA LNPEP LOXL4 LPGAT1 LPP LRATD1 LRPAP1 LRRC41 LRRC57 LRRC58 LRRFIP1 LSG1 LTA4H LTBR LUC7L3 LURAP1L LYPLA2 LYRM7 LYSMD3 MACROH2A2 MAFA MAGED1 MAGED2 MAGT1 MAN1B1 MAN1C1 MANBAL MANF MAOA MAOB MAP1B MAP2 MAP3K9 MAP4 MAP6 MAPK1IP1L MAPKAPK3 MAPKAPK5 MAPRE1 MATCAP2 MATN2 MBOAT4 MCC MCCC1 MCOLN3 MDH1 MDH2 MDK MEAF6 MED4 MEST METRN METTL5 MFF MGAT4C MIA3 MIEN1 MINDY1 MIS18BP1 MLEC MLH3 MLLT11 MLX MLXIP MLXIPL MMS19 MMUT MNX1 MORF4L2 MORN2 MPC2 MPHOSPH8 MPV17 MRC1 MRM2 MROH1 MRPL28 MRPL33 MRPL39 MRPL42 MRPL48 MRPL49 MRPS34 MSRB1 MT-ATP8 MT-ND1 MT-ND3 MT-ND4L MT-ND6 MT1X MT2A MTERF4 MTFR1L MTMR11 MUC13 MUL1 MVP MXRA7 MYD88 MYDGF MYH10 MYL12B MYL6 MYO10 MYO19 MYRF NAA20 NAA38 NAAA NAMPT NAP1L1 NAPA NBEAL1 NCLN NCOA4 NCOR1 NDST1 NDUFA9 NDUFS1 NDUFS2 NECAB2 NEDD9 NEIL2 NEK1 NELFE NEU1 NEURL1 NFU1 NHERF1 NIF3L1 NIPSNAP3A NKX6-1 NME6 NOL3 NOL7 NOP16 NPC1L1 NPNT NPTX2 NR1D2 NR3C1 NR4A1 NR4A2 NRBP1 NSD3 NSMAF NT5C3A NT5DC1 NT5DC3 NTPCR NUBPL NUCKS1 NUDC NUDT19 NUMB NUP160 NUP188 NUP58 OAZ2 OCIAD2 OFD1 OGT OLIG1 OMA1 OPA1 OS9 OSBPL8 OSBPL9 OSGEP OTUB1 OTUD4 OTULINL OXA1L OXGR1 OXSM P2RX4 P4HA2 PABIR1 PABPC1 PACSIN2 PAF1 PAFAH1B1 PALLD PAPPA2 PAPSS1 PAPSS2 PARK7 PARP6 PBRM1 PBX3 PCBP2 PCDH17 PCDH7 PCMT1 PCNA PCNX4 PCP4 PCSK1 PCSK2 PDE10A PDE3B PDE8A PDE8B PDHX PDK4 PDRG1 PDS5B PDX1 PDXDC1 PDZD8 PDZK1 PDZRN3 PEF1 PEG10 PEG3 PEX16 PFDN5 PFKP PFN1 PGAP4 PGAP6 PGD PGM1 PGM2 PGRMC1 PHF20 PHF20L1 PHIP PHKG2 PI4KB PIAS1 PIGK PIGM PIGO PIGS PIGT PIPOX PIR PITHD1 PKD1 PKP3 PLA2G12A PLAC8 PLCB4 PLCE1 PLCXD3 PLEKHA3 PLEKHA5 PLEKHM2 PLIN2 PLIN3 PLK2 PLOD3 PLP2 PLPPR1 PLS1 PLSCR1 PLXNB1 PMM1 PMPCB PNISR PNPT1 PNRC2 POLR1A POLR1C POLR2E POLR2H POMGNT1 PON2 PON3 POPDC3 POR POU2F1 PPIA PPIB PPIL2 PPIL4 PPM1L PPP1CA PPP1CB PPP1R12A PPP1R15A PPP1R1A PPP2R1A PPP2R1B PPP2R5D PPP4R3A PPP4R3B PPP5C PPT1 PRAF2 PREB PRELID1 PREP PRKAB1 PRKACB PRKAR2B PRPF38A PRPS2 PRSS3 PRXL2C PSENEN PSMA4 PSMB5 PSMB8 PSMC2 PSMC3 PSMD13 PSMD6 PSMD8 PSMF1 PTBP3 PTDSS1 PTGER4 PTGR1 PTK2 PTOV1 PTP4A1 PTPN18 PTPN2 PTPRM PTPRN2 PTPRS PTPRT PTTG1IP PUF60 PUM2 PYGB QDPR R3HCC1 RAB10 RAB11A RAB15 RAB18 RAB21 RAB29 RAB2B RAB4B RABEP1 RALGAPB RALY RAN RAP1B RAP1GAP RAP2B RASD1 RASGEF1B RASGRF1 RASGRF2 RASSF4 RAVER2 RBM10 RBM39 RBM47 RBM4B RBM8A RBP4 RC3H1 RCAN3 RCN1 RCOR3 RDX REEP1 REEP3 REG4 REV3L REXO2 RGL1 RGS16 RGS4 RGS7 RHOA RHOC RIC8A RIOK2 RITA1 RMND5A RNF114 RNF20 RNF213 RNF216 RNF38 RNF41 RNF6 RNPS1 ROBO2 ROCK2 RORA RPA2 RPH3AL RPL11 RPL12 RPL13A RPL15 RPL21 RPL23 RPL31 RPL32 RPL34 RPL35A RPL36 RPL37A RPL38 RPL5 RPL6 RPL7 RPL7A RPLP1 RPN1 RPN2 RPRD1B RPS11 RPS12 RPS13 RPS14 RPS15 RPS15A RPS18 RPS23 RPS24 RPS25 RPS26 RPS27 RPS27A RPS28 RPS29 RPS3 RPS3A RPS4Y1 RPS5 RPS6 RPS6KA3 RPS7 RRAGA RRBP1 RRP1 RSAD2 RSRC2 RTCB RTN1 RUVBL2 RXRG RYBP S100A10 S100A6 SAE1 SAMD11 SAR1B SAV1 SBNO1 SC5D SCAF4 SCAMP1 SCAMP3 SCAND1 SCD5 SCG2 SCG5 SCGN SCP2 SCRN1 SCTR SDF4 SDHA SDHB SEC11C SEC13 SEC22B SEC23B SEC24D SEC61A1 SEC63 SECISBP2 SELENOS SELENOW SERPINA1 SERPINA10 SERPINB1 SERPINE2 SERPINI1 SESN1 SESTD1 SETX SEZ6L2 SF3B1 SGMS1 SGSM3 SGTA SH3BGRL3 SH3PXD2A SH3RF1 SHISAL2B SIAH1 SIGMAR1 SIL1 SLC11A2 SLC12A8 SLC16A9 SLC23A2 SLC25A33 SLC25A4 SLC25A44 SLC25A5 SLC29A1 SLC2A1 SLC30A4 SLC33A2 SLC35A4 SLC35E2B SLC35F2 SLC35F6 SLC35H1 SLC37A4 SLC38A4 SLC39A1 SLC3A2 SLC40A1 SLC41A2 SLC48A1 SLC49A4 SLC4A10 SLC4A2 SLC4A7 SLC61A1 SLC6A19 SLC6A4 SLC6A6 SLC7A14 SLC7A2 SLC7A8 SLC9B2 SLC9D1 SMAD2 SMAD9 SMARCA1 SMARCA2 SMARCA5 SMC3 SMCO4 SMG5 SMIM14 SMIM24 SMOC1 SMU1 SNRNP25 SNRNP40 SNTA1 SNW1 SNX17 SNX2 SNX5 SOCS2 SORL1 SORT1 SOX4 SPAG16 SPATA20 SPATS2L SPIN1 SPINT2 SPOCK3 SPOP SPOUT1 SPP1 SPTSSB SQOR SQSTM1 SRD5A1 SRP68 SRPRA SRSF3 SRSF6 SRSF8 SRSF9 SSBP2 SSBP3 SSX2IP ST3GAL5 ST3GAL6 ST8SIA3 STAG2 STARD3 STAT1 STAT3 STIP1 STMN1 STMP1 STOML2 STT3A STT3B STX3 STXBP5L SUMF2 SUPT16H SUPT4H1 SUPT7L SUSD1 SUSD4 SVIP SYNDIG1 SYNE2 SYNM SYPL1 SYT13 SYT14 TAB2 TACC1 TAF1D TAF9B TAGLN2 TAGLN3 TALDO1 TAP1 TAPBP TASOR TBC1D15 TBC1D19 TBC1D7 TBCB TBL1XR1 TCEA1 TCEANC TCERG1L TCP1 TCTA TCTN3 TDG TDP2 TDRD3 TDRKH TEF TENT5A TERF1 TEX2 TEX30 TFG TFRC TGFBR3 THADA THAP5 THBD THOC6 THOP1 TIMM21 TIMM22 TIMM50 TIMMDC1 TIMP2 TIPARP TLE5 TM4SF1 TM4SF4 TMBIM1 TMBIM6 TMCC3 TMED9 TMEM106C TMEM127 TMEM14A TMEM14C TMEM163 TMEM164 TMEM176A TMEM176B TMEM184C TMEM192 TMEM208 TMEM236 TMEM25 TMEM41B TMEM45B TMEM86B TMEM9B TMOD2 TMSB4X TNFRSF11A TNFRSF12A TNFRSF21 TNIP2 TNKS2 TNS1 TOB1 TOLLIP TOMM20 TOMM34 TOMM7 TOP2B TOR3A TOX4 TP53I13 TP53I3 TPD52L1 TPD52L2 TPGS2 TPI1 TPM4 TPMT TPRA1 TPT1 TRAPPC13 TRIB1 TRIB3 TRIM2 TRIM33 TRPC4AP TRPM3 TRUB2 TSC22D1 TSC22D3 TSG101 TSPAN1 TSPAN3 TSPAN31 TSPAN7 TSTD1 TTC13 TTC3 TTC39A TTC9C TTLL12 TTLL7 TTR TUBA1A TUBA1B TUBA4A TUBB TUBB2A TUBB4B TUBGCP4 TUFM TWF1 TXNDC11 TXNDC12 TXNDC15 TXNIP TXNRD1 TXNRD2 UBAP2 UBE2A UBE2G2 UBE3A UBE3C UCHL1 UCP2 UGT8 UHMK1 UMPS UNC5B UNC5D UQCRC1 UQCRFS1 URGCP UROD UROS USB1 USF3 USH1C USP1 USP12 USP22 USP8 UTP11 UTP18 UTP4 VAMP2 VAMP4 VAMP8 VAT1L VCP VEGFA VGF VIL1 VIM VMA12 VPS11 VPS16 VPS25 VPS52 VSTM2A VTA1 VWA5A VWA5B2 WAPL WASHC4 WDFY1 WDFY2 WDR19 WDR20 WFS1 WLS WNK3 WSB2 WSCD2 XPC XPO4 XRCC5 XRCC6 YARS1 YEATS4 YIPF3 YIPF4 YLPM1 YPEL2 YPEL5 YTHDC1 YTHDC2 YWHAG YWHAH YWHAZ ZBTB11 ZC3H11A ZC3H15 ZC3H3 ZDHHC2 ZFAND1 ZFAND6 ZFP36 ZFYVE27 ZHX1 ZMAT2 ZMYM2 ZNF12 ZNF146 ZNF16 ZNF18 ZNF266 ZNF268 ZNF284 ZNF287 ZNF331 ZNF397 ZNF407 ZNF430 ZNF433 ZNF440 ZNF483 ZNF518B ZNF528 ZNF568 ZNF614 ZNF622 ZNF638 ZNF691 ZNF765 ZNF774 ZNF791 ZNF83 ZRANB2 ZSWIM7
Column: 42003_2022_3209_MOESM6_ESM.xlsx-Supplementary_Data_File_3-Supplementary_Data_File_3_-_LDHA-positive-_vs_LDHA-negative_β-cell_comparison_in_non-diabetic_donors
Caption: Supplementary Data 3

Paper: PMC8941137 (part 1 of 2)
